Gene lists read by software from the paper's tables and supplementary files (Rummagene). Names were converted to human gene symbols, whatever the organism studied; row order is not kept.

Genes (21): ADRA1D HTR6 OPRM1 ADRB1 TH SLC6A3 HTR1A HTR1D HTR5A DRD5 DRD1 DRD2 ADRA1A HTR2A PTPRCAP DRD4 HTR2B DRD3 CHRNA4 HTR2C HTR7
Column: DataSheet1.docx-0-Targets
Caption: Click here for additional data file

Genes (21): ADRB2 GSK3B EGFR HTR1B MGLL CDK2 CYP19A1 ADRA2B TSPO PPARG AR KCNH2 NR3C2 HPGD TRPC6 HRH2 CDK5R1 ADRA2A SLC6A4 ADRA2C ADRA1B
Column: DataSheet1.docx-0-Targets_1
Caption: Click here for additional data file

Genes (21): FLT3 DYRK2 SIRT2 CLK1 ADAMTS5 SIGMAR1 PIM1 VCAM1 RPS6KB1 PRKCG JAK3 TRPC3 MAP2K1 CLK3 DYRK1A GABRA5 GABRA1 STAT3 KAT2B EPHX2 PTPN1
Column: DataSheet1.docx-0-Targets_2
Caption: Click here for additional data file

Genes (21): HSD17B3 ALOX15 PTGES PIK3CG AURKA PPP5C IRAK4 SRC DBF4 FLT4 CCNB3 PIK3CA KDR PIK3CB SELE PDGFRB ICAM1 CSF1R ALOX12 MAPKAPK2 CDK1
Column: DataSheet1.docx-0-Targets_3
Caption: Click here for additional data file

Genes (21): FGFR1 AKT1 PDE10A CDC7 TRPM8 CCNA1 CCNB2 ADORA2A CCNB1 CXCR3 MMP9 MAPK1 MMP3 ROCK2 AURKB CDK5 PDGFRA CHRNB2 MMP2 PGR TRPV1
Column: DataSheet1.docx-0-Targets_4
Caption: Click here for additional data file

Genes (21): CHRNB4 KCNN1 BCHE DHCR7 ADRB3 RBBP9 KCNN2 ACHE CCNA2 DPP4 TBXA2R SLC6A2 SLC47A1 F3 OPRD1 KCNN3 MAOA HCRTR2 HCRTR1 OPRK1 CHRNA3
Column: DataSheet1.docx-0-Targets_5
Caption: Click here for additional data file

Genes (21): SLC18A2 KDM1A ABCB1 CHRM4 JAK2 CA2 TYK2 CHRNA2 GRIK2 ROCK1 HDAC1 JUN CA7 CA1 MTNR1B XDH AKR1B1 CA12 JAK1 TNF CA9
Column: DataSheet1.docx-0-Targets_6
Caption: Click here for additional data file

Genes (21): LGALS4 CD38 SLC5A1 PDE5A LGALS3 ALOX5 SLC5A4 MMP1 IL2 NMUR2 CA4 MMP7 MMP8 RPS6KA3 NOX4 HSP90AA1 MMP12 CA14 PTGS2 NQO2 MMP13
Column: DataSheet1.docx-0-Targets_7
Caption: Click here for additional data file

Genes (21): AOC3 IMPDH2 ADORA1 IMPDH1 SCN4A CHRNB3 HASPIN TYR HTR1F HTR3A SLC29A1 HTR4 HTR1E CHRNB1 FAP LTA4H LGALS8 CDK9 LGALS9 CYP1A2 NR4A1
Column: DataSheet1.docx-0-Targets_8
Caption: Click here for additional data file

Genes (21): CTSC IDO1 QDPR PHLPP2 MAPK8 PKN1 KISS1R MYLK PRKX RPS6KA5 TNKS2 IKBKB FDFT1 PKN2 HRH4 PIM2 ADCY5 PLA2G2A CCL2 PRKCE DPP9
Column: DataSheet1.docx-1-Targets
Caption: Click here for additional data file

Genes (21): CYP2D6 CHRNA7 MERTK LRRK2 AXL CHRND NOS2 PRMT8 PPM1B TYRO3 PRMT6 PPP2CA CHRM2 CHRM3 CHRNA1 PTAFR PRMT1 PPP1CC CHRNG CHRNA6 CHRM1
Column: DataSheet1.docx-1-Targets_1
Caption: Click here for additional data file

Genes (21): HPSE GLRA1 PSEN2 TTL HSD11B2 RORC PRKCH F2 PPP2R5A PRKCB PRKCD REN FGF2 FGF1 HSD11B1 ATP1A1 BCL2L1 PLA2G1B GLRA2 VEGFA PRKCA
Column: DataSheet1.docx-1-Targets_2
Caption: Click here for additional data file

Genes (21): CCR6 GLI1 RAP1A PDE4D SQLE PPM1A AMY2A CXCR1 AMY1A KCNA3 PTPA ABCG2 ATP6AP1 EDNRA TYMS GCGR METAP2 DHFR IARS1 F2RL1 PRKCQ
Column: DataSheet1.docx-1-Targets_3
Caption: Click here for additional data file

Genes (21): PSENEN SSTR1 SSTR4 FNTB CDC25A NCSTN VDR PSEN1 GAA SSTR2 SSTR3 FNTA MLNR SSTR5 CASP9 APH1A CDC25B SF3B3 TLR9 PGGT1B APH1B
Column: DataSheet1.docx-1-Targets_4
Caption: Click here for additional data file

Genes (21): GRB2 CTSB TACR2 RRM1 PTPRA ITGB1 ITGA2B ITGAV IGF1R CAPN1 PTPN22 HLA-A PTPN2 HLA-DRB3 BACE1 MAGI3 CASP3 CASP1 LCK IDE LTB4R
Column: DataSheet1.docx-1-Targets_5
Caption: Click here for additional data file

Genes (21): LNPEP ITGB5 CNR1 FKBP1A FANCF MDM2 F10 CNR2 APP PLG HDAC6 AGTR1 XIAP TOP1 TACR3 ITGB7 CCKBR P2RY12 HLA-DRB1 F7 PPARA
Column: DataSheet1.docx-1-Targets_6
Caption: Click here for additional data file

Genes (21): TOP2A ITGA4 PREP CD81 UGT2B7 ITGB3 POLB NR1H3 CMA1 CDC25C NR1H4 CES2 PTGER2 ACE SAE1 SLC5A2 ITGB6 TACR1 AKR1B10 HDAC8 ITGA5
Column: DataSheet1.docx-1-Targets_7
Caption: Click here for additional data file

Genes (21): ACP1 ECE1 ADAMTS4 FABP1 ESR2 GPBAR1 CTSA SCD G6PD WEE1 MME AMPD2 HCAR2 CYP51A1 PTPRF PLA2G4A UBA2 SERPINA6 PTGER4 SHBG CHEK1
Column: DataSheet1.docx-1-Targets_8
Caption: Click here for additional data file

Genes (21): PHF8 SLC22A6 FABP5 TERT GABRG2 FABP3 KDM5C GABRA2 FABP2 FFAR1 PTPN6 GABRB2 GABBR1 PPARD CYP17A1 ALOX5AP KDM2A HAO1 FABP4 PTPN11 NPC1L1
Column: DataSheet1.docx-1-Targets_9
Caption: Click here for additional data file

Genes (21): HMGCR RORB NR0B2 ABCC1 GSTK1 RARA RORA PTPRC SLC16A1 CDC45 RARB CACNA2D1 FAAH CYP26B1 CYP26A1 RXRB RXRG RXRA RARG PTGFR FFAR4
Column: DataSheet1.docx-2-Targets
Caption: Click here for additional data file

Genes (13): SRD5A2 PTGER1 PDE4B MAPK3 HNF4A GRM5 PTGIR CYP2C19 NR1I3 NR3C1 PTGS1 PDE4A ADORA3
Column: DataSheet1.docx-2-Targets_1
Caption: Click here for additional data file

Genes (21): MMAB MTRR ADORA2A MAOA NT5C2 FBP1 ADORA1 AKT1 PYGL KCNMA1 ABCC2 GSR ASS1 AIFM1 MTR CHRM1 MAOB ADCY1 CREB1 AMHR2 ADK
Column: DataSheet1.docx-3-Targets
Caption: Click here for additional data file

Genes (21): ADRB2 OPRD1 RNASE3 ABCB1 DNMT1 CNR2 TNF ABCC8 PDE4B MTNR1B TLR4 RARB MTNR1A CYSLTR1 TUBB ADRB1 ESR1 ABCB11 XDH NOS1 ALK
Column: DataSheet1.docx-3-Targets_1
Caption: Click here for additional data file

Genes (21): COX5A CNR1 FADS2 PNKD IL5 MUC2 OPRK1 WAC CREBBP PRKCA AR PPARD SLC6A3 REC8 MME FECH RELA ACE NMT1 TSR1 OPRM1
Column: DataSheet1.docx-3-Targets_2
Caption: Click here for additional data file

Genes (21): AKR1C3 MPO INS CYP27B1 ACO1 CRP FADS1 IREB2 COX6B1 BAX ADH1C HMGCR SLC25A20 PTGS2 PTGS1 VDR AGTR1 SLC22A5 NR0B1 CES1 ADH1B
Column: DataSheet1.docx-3-Targets_3
Caption: Click here for additional data file

Genes (21): ALDH5A1 HDAC9 GRIN2C ALAD ABAT PLAT CACNA1B PLG CYP17A1 CACNA1A SCN1A PPARG LARS2 CACNA2D2 SCN8A GABBR1 NR3C1 SCN1B GRIN2B GRIN2A SCN2A
Column: DataSheet1.docx-3-Targets_4
Caption: Click here for additional data file

Genes (21): SHBG RARRES1 LIAS SLC52A2 GABRB1 GRIN1 CACNA1C NOS2 NR3C2 SLC25A2 CLCN2 CTPS1 SLC25A15 SDHB OAZ3 SLC13A3 CCKAR P3H3 CACNA1D ITGAL CACNA2D3
Column: DataSheet1.docx-3-Targets_5
Caption: Click here for additional data file

Genes (21): CHRNB4 OTC BCHE RYR2 ACHE GRIA2 GABRA2 CYP19A1 KCNA5 HTR4 SRR CHRNA7 HTR2A CHRM3 KCNH2 CHRFAM7A ADRA1A GABRA1 CASQ2 NPPA CHRNA4
Column: DataSheet1.docx-3-Targets_6
Caption: Click here for additional data file

Genes (21): HTR2C HTR1F SLC6A4 CCL5 TAC1 DRD1 SLC5A7 HTR2B NCF1 HTR7 CNTFR HTR1E HRH2 HTR1B SLC6A2 HTR1A NTRK1 CDH2 PGRMC1 DRD2 DRD3
Column: DataSheet1.docx-3-Targets_7
Caption: Click here for additional data file

Genes (21): GRIK1 PHOX2B AGRN TSPO RUNX1 AGT CAT NPS ASCL1 ADRA1D AIF1 NLGN4X HDAC4 COLQ IL10 KCNIP1 TNNI3K ANK3 CALCA ADRA1B NEFH
Column: DataSheet1.docx-4-Targets
Caption: Click here for additional data file

Genes (21): SSTR5 ESR2 GABRB2 CYP51A1 OXTR CYP3A5 GNRHR CCKBR CYP3A4 ALB SLCO1B1 GRIA1 LHCGR TUBB3 KISS1 GABRB3 TACR1 AVPR1B GRIA4 F2 SSTR2
Column: DataSheet1.docx-4-Targets_1
Caption: Click here for additional data file

Genes (21): TPO PDE2A GABRG3 ADRA2C PRKCG PIK3R1 GABRA3 HCN1 CYP11A1 PRKCD PDE10A GABRD ADRA2A ASMT TNFSF11 HMGA2 CFTR GABRE TH ADRA2B DHFR
Column: DataSheet1.docx-4-Targets_2
Caption: Click here for additional data file

Genes (21): DRD4 THRB KCNJ1 DRD5 ADRB3 HRH1 GABRP HTR1D GABRA4 GABRG2 GABRQ SLC18A2 DDC DBH KCNJ5 CALY GABRA6 HTR3A THRA GABRA5 GABRG1
Column: DataSheet1.docx-4-Targets_3
Caption: Click here for additional data file

Genes (21): MAP2 S100B HTR5A S100A12 FGFR2 ARRB2 CHAT ELANE PDE5A GNAO1 HNMT NTRK3 TUBB2B HTR6 YWHAZ P4HTM TUBA1B MMP9 CCL2 VEGFA TUBB2A
Column: DataSheet1.docx-4-Targets_4
Caption: Click here for additional data file

Genes (21): ATF4 TSN SLC29A1 MTOR GLRA1 HSP90B1 MGRN1 WDR45 MAPT PAM AKR1A1 NOS3 TPH1 TMEM132E PSG3 HTR3B FGF2 VCAM1 IFNG GRIA3 SLC29A2
Column: DataSheet1.docx-4-Targets_5
Caption: Click here for additional data file

Genes (21): KLK3 SELE HRH3 NPPB OCA2 CASP3 RAB7A SOD1 SLCO2B1 FURIN HPX CHGA HIF1A CFH APOE SERPINE1 COMT UGT1A1 SOD2 RANBP3 REST
Column: DataSheet1.docx-4-Targets_6
Caption: Click here for additional data file

Genes (20): IL13 WARS1 TLN2 FMR1 GH1 TTR ALX3 GLO1 RIN2 TPK1 WARS2 ADA PCDH1 PRL SERPINC1 GCH1 PEG10 GAD1 TRAPPC9 CLU
Column: DataSheet1.docx-4-Targets_7
Caption: Click here for additional data file

Genes (19): KCNQ2 IL6 GUSB KCNB2 PPARGC1A KCNA1 HBB STXBP1 KCNA4 POMC PRRT2 PCDH19 KCNA2 KCNQ3 FASTK PTGDS CDKL5 PCDH10 KCNK3
Column: DataSheet1.docx-5-Targets
Caption: Click here for additional data file

Genes (20): OXA1L CYP2D6 NTS LACTB SLC17A5 GSTP1 MB PIK3C2A GPT F2RL1 ITCH NGF ACADVL CXCL8 ICAM1 IL4 CSF2 NISCH SELP VWF
Column: DataSheet1.docx-5-Targets_1
Caption: Click here for additional data file

Genes (20): BECN1 REN UGT1A8 IL1A KITLG TP53 SLC22A2 IL1B PPIG CXCL10 IL18 ENO2 P2RX7 HSPG2 CYP1A2 UGT2B15 ORAI1 UGT1A3 TPT1 ABCC3
Column: DataSheet1.docx-5-Targets_2
Caption: Click here for additional data file

Genes (20): GABRR1 BDNF DSPP LCN2 CCL17 SMN2 TBC1D24 RELN SST FAAH FCER1A CSF1 CYP2C19 C5AR1 CYP2C9 ICAM3 CCK GABRR3 GABRR2 IL7
Column: DataSheet1.docx-5-Targets_3
Caption: Click here for additional data file

Genes (20): PSEN1 PSEN2 CRH PLAU NPY ALDH2 GPR55 APP IGF1 OXT NAT2 HCRT F3 CYP2A6 SCT IL2 F2RL2 HMOX1 CAMK2A CGA
Column: DataSheet1.docx-5-Targets_4
Caption: Click here for additional data file

Genes (21): A2M APOA1 FOLH1 CYP2E1 UBE3A BCL2L1 F5 DHCR7 CAMK2G LBR AVP GK CXCL12 LEP FCER2 PARP1 SLC25A13 IL1RN GRM5 MTHFR ADCY10
Column: DataSheet1.docx-5-Targets_5
Caption: Click here for additional data file

Genes (21): HCN2 NPY1R GRM3 PTAFR HNRNPK FMO1 KCNC3 UGT1A9 HFE GALC GRM2 AASS PANK2 EYA1 IGFBP3 THBD IL3 ELN VIP IL18R1 RFC1
Column: DataSheet1.docx-5-Targets_6
Caption: Click here for additional data file

Genes (18): INTS11 GNRH1 GAST OPRPN SCGB1A1 TFF3 EPRS1 NPY4R GRP DIO2 MLXIPL PYY CGB5 SAMD9L NMUR1 OPN4 RSU1 DENND1B
Column: DataSheet1.docx-5-Targets_7
Caption: Click here for additional data file

Genes (21): DRD2 HTR1D ADRB1 HTR2B DRD4 HTR2A DRD1 HTR5A HTR6 HTR2C SLC6A3 ADRA1D OPRM1 KCNH2 TH DRD5 CHRNA4 DRD3 HTR7 ADRA1A HTR1A
Column: DataSheet1.docx-6-Targets
Caption: Click here for additional data file

Genes (21): SELE PRKCG CYP19A1 AR GABRA5 ADRA2C SLC6A4 ADRA1B PPARG GABRA1 VCAM1 TSPO HTR1B ADRA2A ICAM1 HRH2 NR3C2 ADRA2B ADRB2 PDE10A ADORA2A
Column: DataSheet1.docx-6-Targets_1
Caption: Click here for additional data file

Genes (21): MMP9 PTGS2 XDH ABCB1 SLC29A1 DHCR7 MAOA PDE5A ACHE CHRNB4 MTNR1B F3 SLC18A2 ADRB3 AKT1 SLC6A2 OPRK1 IL2 BCHE OPRD1 TNF
Column: DataSheet1.docx-6-Targets_2
Caption: Click here for additional data file

Genes (21): CCL2 PSEN2 CHRM1 FGF2 VEGFA HTR3A HTR1E REN CYP1A2 ADORA1 HTR1F CHRNA7 PRKCA F2 BCL2L1 GLRA1 CHRM3 CYP2D6 PTAFR NOS2 HTR4
Column: DataSheet1.docx-6-Targets_3
Caption: Click here for additional data file

Genes (21): SSTR5 CASP3 APP ESR2 ACE F2RL1 PSEN1 CYP51A1 TACR1 PLG VDR SHBG CNR1 AGTR1 GABBR1 CCKBR MME CNR2 DHFR PRKCD SSTR2
Column: DataSheet1.docx-6-Targets_4
Caption: Click here for additional data file

Genes (13): PDE4B NR3C1 FAAH GRM5 RARB PTGS1 GABRB2 GABRG2 CYP17A1 HMGCR GABRA2 PPARD CYP2C19
Column: DataSheet1.docx-6-Targets_5
Caption: Click here for additional data file

Paper: PMC8740267
